Source: Rummagene, which extracts columns of genes from supplementary tables. Genes are given as human symbols even where the study used another organism, and not in the table's order.

Genes (5): ANPEP CD34 NT5E PTPRC THY1
Column: membranes-11-00687.nxml--Antigen
Caption: and reverse, molecular weight of the amplified material, and annealing temperature are described in **Table 3**  Primers for RT-PCROCT4NANOGACTBFGF2REX1VEGFABCG2TUBB3SOX2MAPTNCAMOTX2NEF-HGFAPMAP2NEFMSLC1A3S100ASCL1HOXC5FABP7MSI2BMI1NES

Paper: PMC8469618
